Paper: PMC9515430
Source: Rummagene, which extracts columns of genes from supplementary tables. Genes are given as human symbols even where the study used another organism, and not in the table's order.

Column: Table_2.docx-0-Genes
Caption: glycogenes were discovered to be expressed differentially in breast cancer and normal tissues ( **Supplementary Table 2**)  Click here for additional data file
Genes (131): CSGALNACT2, ST6GALNAC5, B3GAT3, SLC35A3, ALG3, SLC35A2, CHST8, FKRP, SLC35B2, CHST3, DPAGT1, A4GALT, ALG8, GCNT1, POMT1, GAL3ST4, UGCG, LFNG, HAS3, CHST12, SLC35C1, MGAT1, C1GALT1, ST8SIA6, B4GALT1, GALNT12, XYLT2, FKTN, B4GALT2, UGT8, ALG5, ST3GAL5, SLC35A1, ST8SIA4, GALNT2, GALNT1, CHST7, ST3GAL6, POMT2, MGAT4B, B3GNT5, GALNT11, ALG2, C1GALT1C1, ST6GALNAC6, B4GALNT4, MGAT2, POFUT1, ST3GAL4, ALG10, ST8SIA1, ST6GAL2, HS6ST3, DPM2, SLC35D1, NDST2, B3GALT6, OGT, EXTL2, GALNT6, CHST10, ST3GAL2, HS3ST3B1, B3GALNT2, ALG14, B4GALT6, ALG12, CHST1, ST6GAL1, FUT8, GBGT1, UST, ST6GALNAC2, POFUT2, RFNG, B4GALT7, SLC35B3, MGAT5, ST3GAL1, SLC35B4, MFNG, B3GNT8, POMGNT1, ALG13, SLC35D2, HS2ST1, MGAT3, ALG6, GALNT5, ABO, CHSY3, GALNT15, UGGT2, ALG1, ST6GALNAC1, EXT1, B3GALNT1, B3GNT3, DPM1, FUT1, CHST2, HS6ST1, HS3ST3A1, CHPF2, GALNT10, B3GALT4, HS3ST2, B4GALT4, ALG9, GALNT7, CHSY1, POFUT3, FUT2, ST6GALNAC4, SLC35B1, GCNT4, CHST15, ST6GALNAC3, MGAT4A, CSGALNACT1, HAS2, B4GALT3, ST3GAL3, B3GNT7, DPM3, CHPF, CHST14, UGGT1, CHST11, B4GALNT3, HS3ST1

Column: Table_1.docx-0-Gene_symbols
Caption: Then we obtained 185 glycogenes from the glycogene database (GGDB, https://acgg.asia/ggdb2/) ( **Supplementary Table 1**)  Click here for additional data file
Genes (184): ST3GAL5, ALG11, B4GALNT4, DPAGT1, ST3GAL4, CHST12, HS3ST2, ST8SIA6, B3GALT5, FUT1, GAL3ST1, GALNT8, CHST6, B3GALT6, MFNG, UGT8, ST8SIA5, DPM1, B4GALT3, ST6GALNAC2, RFNG, CHST7, ALG6, HS6ST1, C1GALT1, CHST14, FUT6, EXT2, ALG10, CHST13, HS3ST1, GAL3ST3, HS3ST5, B3GNT4, GALNT4, NDST1, A4GNT, ST6GALNAC1, POMT1, CSGALNACT1, B4GALT4, FUT9, B3GAT1, CHST9, ABO, B3GNT3, MGAT1, GALNT6, XYLT2, GALNT10, B3GNT6, B3GALT2, FUT7, B4GALNT2, MGAT5, GCNT3, HS3ST3A1, B3GAT3, FUT3, ALG13, FUT5, FUT8, B3GLCT, GALNT5, ST6GALNAC4, CHST2, B4GALT6, ALG8, POMT2, OGT, ST3GAL1, GALNT11, ST6GAL2, CHST8, ST3GAL6, CHST10, GAL3ST4, POMGNT1, SLC35B2, HAS2, POFUT4, CHSY1, NDST2, NDST4, B4GALNT3, SLC35A3, SLC35B3, GCNT1, GALNT2, HAS1, CHST15, ST6GALNAC6, ST8SIA3, GALNT3, HS3ST4, GALNT15, NDST3, POFUT2, SLC35C1, FUT4, FKTN, B4GALNT1, HAS3, HS2ST1, EXTL3, CHSY3, B3GAT2, ALG1, B3GALNT1, DPM2, B4GALT2, ST6GAL1, GBGT1, SLC35D2, EXTL1, C1GALT1C1, EXT1, CHST3, A4GALT, ST8SIA2, CHST1, POFUT1, B4GALT5, UGGT1, ALG14, XYLT1, GALNT14, EXTL2, LARGE1, GAL3ST2, GALNT7, GALNT17, LARGE2, HS6ST3, MGAT4B, ALG12, MGAT2, ST3GAL2, B3GNT8, CHST11, HS6ST2, GALNT1, FKRP, ALG9, SLC35A1, ALG3, UST, CHST4, LFNG, ST6GALNAC5, SLC35B1, ALG5, B4GALT7, B3GALT4, HS3ST3B1, GCNT4, CSGALNACT2, UGGT2, ST3GAL3, MGAT5B, GALNT9, ST6GALNAC3, B3GNT5, ALG2, SLC35B4, B3GALT1, DPM3, CHPF, B3GNT7, MGAT4A, MGAT3, GALNT12, B3GALNT2, GCNT2, UGCG, POFUT3, B4GALT1, CHPF2, CHST5, ST8SIA1, ST8SIA4, FUT2, SLC35D1, SLC35A2
